Paper: PMC13598020
Source: Rummagene, which extracts columns of genes from supplementary tables. Genes are given as human symbols even where the study used another organism, and not in the table's order.

Column: 262_2026_4485_MOESM2_ESM.xlsx-Table_S1-Table_S1_Summary_of_primary_antibodies_used_for_mIHC
Genes (10): CD14, CD163, CD274, CD4, CD68, CD8A, GPC3, ITGAE, ITGAX, TIGIT
